Paper: PMC10894237 (part 6 of 23)
Gene lists read by software from the paper's tables and supplementary files (Rummagene). Names were converted to human gene symbols, whatever the organism studied; row order is not kept.

Column: 41467_2024_45902_MOESM10_ESM.xlsx-Tab3_GSEA_GMT_Gene_Set-Unnamed_34
Genes (280): LPIN1, DUSP4, SYTL2, POPDC1, TJP1, CXCL10, ALOX5, HARS2, DDIT4, CEP70, AURKC, C5orf24, APLP1, DOK7, CA12, CNTNAP3, CHCHD3, GAGE1, RPS6KA1, TCN2, GLCE, DHFR, RBMX, PLEKHG7, MERTK, GPM6B, H2BC21, BMP2K, KIF2C, ASTN2, LGR5, PKIA, C3orf52, IDI1, CHRNG, HMOX1, HOOK1, ANGPTL4, FAM13A, PLAC8, ALG14, MT-ND6, TNNI2, WFDC1, RGS6, CYP26B1, FARP1, RBM25, ATAD2, IL4R, AP3S2, HS2ST1, LMOD2, CNOT11, CNN1, PHGDH, NME1, LAMP3, NKAIN1, DCUN1D5, PIK3CA, MCM2, NTRK1, PAX3, NMRK1, DIPK1A, CAP2, HERC2, PAK1IP1, STMN1, TRPC1, CAMK1, PSMB2, GMDS, BST2, EPPK1, PCK1, CA4, PYY, PKM, CDH3, DDX28, PLCB1, ID2, MTNAP1, MAN2B1, TFAP2C, RAB27B, CFAP69, SNAI2, ARC, LRRC32, ERBB3, ZNF280D, GSTM2, ATR, MYOD1, MRPS30, RUNX1, CYP1B1, PDIA6, SLC7A11, CDC20, TRAF1, COBL, FZD4, LPGAT1, MAPK8, KMT2E, OPN3, GTF2IRD1, SLC27A3, ID1, USP16, ARHGDIA, KPNA2, DEPDC7, RFC2, MKI67, CHEK2, DHRS2, CDKN2D, CDKN1A, PSMD1, LAMB3, MGAT2, CIART, MED31, SLC29A1, FBH1, GAMT, SORD, CELSR2, CPSF6, AHSP, RPA2, MREG, RRP12, HMOX2, NOL3, GPNMB, C5orf47, HPGD, FGF10, P3H3, ZNRD2, S100A3, LRATD2, FHL1, ERG, ALKBH1, PDK4, EMP3, MATN2, NOPCHAP1, CASKIN2, TSPO, TMEFF1, RIPK3, COL6A2, CEBPG, ITK, LRRK2, PPP1R15A, BBOF1, ALDH3B2, TGM2, EBF2, HDAC8, ARL4C, LMO4, NDUFC2, SLC16A14, DPYSL4, DRD5, PDE4B, PSMG1, POU2AF1, CACNG5, OIT3, CALML4, GALNT3, ASAP1, BTG2, NEK2, PQBP1, TPX2, BNIP3, PSMD3, GFER, FABP3, MAFB, CPT1A, SERPINE1, TXNL4A, TMEM45A, CADM1, TUBGCP5, COMMD7, WNT5A, CEACAM1, RSPO1, GJA10, CDKN1C, RBBP4, PROX1, UBA52, ASCC3, PSCA, AGAP6, BCAP29, DCHS2, CHST11, HSF4, HDAC5, CEBPZ, RGS16, BCL2L13, SLC12A6, CDC14A, COP1, FRMD3, BCL2A1, FIBP, ZCCHC7, NCAN, CITED2, MAGOH, IL18, GOLGA6L9, ATP6V1D, SLC12A8, IRS1, MAD2L1, THBS1, DYNC1H1, ASZ1, CDCP1, OLFML2A, DCP2, MOV10, AGFG2, P2RX3, DNTTIP2, TMPO, REST, EPHA3, GPX1, ALKBH5, UBE2T, YES1, S1PR1, NDUFB6, NOTCH1, ABCG5, ITM2A, B3GNT6, FBLN2, VPS39, MEPE, INIP, ASCC1, COL11A1, PRKCB, PHLDA3, CXCL14, RPL35, CDK5R1, PSMA3, PGM3, GSTK1, PCSK2, DDX19B, TXNIP, E2F2, MYL6B, AFF4, FMR1, NECTIN1, HMMR

Column: 41467_2024_45902_MOESM10_ESM.xlsx-Tab3_GSEA_GMT_Gene_Set-Unnamed_35
Genes (284): ATP6V1E1, CADM1, CHUK, NFE2L1, THBS1, ISOC2, EPHB3, BIK, NCAPG, NUSAP1, MOCS2, CHAF1B, RBM14, MX1, BAZ2B, CACNG6, EMILIN3, TNKS2, ACTN2, JADE2, CEBPB, FZD4, CALHM3, NR4A3, PLXNB2, PTPA, SMARCC1, G6PD, TFAP4, ALG2, PPP1R15A, CHEK1, ACYP1, ATL2, TRAPPC14, ITPKB, LEFTY2, OSGIN1, KLF3, MT1M, AUTS2, PSMA4, PPRC1, DYNC1I2, SLC35A5, C21orf91, GUK1, ATOH1, FPR3, SPRY4, CENPN, ITGB2, HDGF, CAPN7, B2M, RPA3, MAPK14, TNP1, DNAJC15, KHDC1L, DUSP1, BMP4, FLT3, CENPF, MGST1, BCAT1, PSMD4, ETS1, PIM1, POU2F2, IL13RA2, SOX8, TIMP1, CA11, MISP, CCNB1, CDH11, RAB8B, RBMX, EYA2, CASP8, YY1, EID1, HDAC1, ELL, HMMR, CD9, ATP5F1E, KAT8, CSPG4, ASAP2, PRPF31, BMP2, FBP1, AP1M2, SGCG, MAP2K3, GNB2, CDC123, CCNB2, STC2, MN1, IGFBP6, MNAT1, SUN2, OBSL1, CCNA2, FAM90A1, TP53BP2, OAS2, PSMD2, PGRMC1, COX7A1, MPI, DCAF7, GLG1, PGBD5, GPR137B, ATP6V0D1, ANO8, MST1R, COMT, ENTREP2, SPANXD, CCN4, EGFR, MIPEP, WDCP, PFN2, CKM, SPTA1, SLC17A7, SLC29A1, NR2F2, RPL30, ALDH1B1, IFIT2, CDKN1C, NPPB, FOXQ1, CACNA2D2, MT-ND4, KDM7A, HMGCL, IGFBP5, BORA, CEP15, PIP5KL1, SOD2, COL4A3, TRIM32, GALNT6, CLK2, PDE2A, KDR, DCUN1D4, C8orf58, HAX1, RAF1, TRIB3, FAH, PMP22, TMEM237, FKBP1A, CHAC1, RRAD, THBS2, SLFN5, PRODH, TNFSF9, CDCA7, SSB, ID2, HGF, IKZF3, APLN, DNAJB1, PIK3CB, HDX, NCAM1, SULF1, PLCE1, POGLUT2, JUN, TOB2, CCT5, GPCPD1, PDGFRA, FGFR1, PDLIM5, RET, MPP7, NTRK3, NKAIN1, BLCAP, CDKN2D, RAB20, RBM47, NR3C1, ATF2, TGFBI, FGF2, BANF2, BEX1, PIK3R5, SPAST, DKC1, EEIG1, PSIP1, BCL2, TNNI3, PFKFB3, NFYB, H2AC8, WASHC3, KHK, DRC9, KCNK1, PCBP3, MT1X, P4HA1, MTARC2, RBM3, AP4E1, ARL4D, NAMPT, CEP55, MET, RALBP1, TPM2, SBK1, SMAD3, TMPO, LUC7L3, AHCTF1, SESN3, VAMP5, DDHD2, NFIA, MAN1A1, VLDLR, ATAD2, SLC24A5, NPFFR2, TPM1, CALU, AGR2, CFAP20, GTF2F1, CYS1, BCL3, RAC1, CCND2, SCNN1A, CFAP206, GART, SNAPC1, C4BPB, AZU1, FBXO32, TSPAN12, NEK2, FAM153A, RETREG1, TNFSF8, RNF126, TGM2, SESN2, PER3, HNRNPR, KICS2, CHD1, NDUFA1, ALDH4A1, PSME1, KIF4A, OSBPL10, FAM25C, ASAP3, RAB3B, PSPH, MMP14, F2, CAPN5

Column: 41467_2024_45902_MOESM10_ESM.xlsx-Tab3_GSEA_GMT_Gene_Set-Unnamed_36
Genes (282): SUV39H1, PREB, POLE2, PPFIBP1, PDLIM5, ACTC1, MYL2, MMP9, ALG8, LIFR, FOXP1, TRIM22, CCDC77, CASP10, PSMC3, CENPA, MST1R, TTLL4, PSMD3, LSM4, FAP, AIRIM, LRRC10B, PLEKHG4, CDKN1A, MTHFD2, COL7A1, RFX5, ADK, CCN2, F7, MTSS1, HOXC5, TMSB10, FAM50B, CPNE1, RPL36, ATR, DCAF7, CBX5, S100A9, MAPRE2, DHFR, DCP2, KATNAL1, MT-ND4L, CAD, STAT1, H4C4, GNPDA1, MAP7, KLF5, SRPX, MPDU1, P3H1, NET1, PTPRC, NRP1, IFIT1, PER1, ELMO2, FRAT1, CYP27B1, ALDH2, ATL3, HDAC1, MAPRE1, XRCC5, YBX3, TSHB, CLCN1, FGFR3, ATP4B, SPART, TCOF1, KIF22, ITGB5, TLR7, HSPB1, SLC1A5, FOLR1, FMO1, CLDN9, ENG, SSH2, ABCC1, EGLN3, PRRG4, FBXO32, TRIB2, HSPH1, HDAC4, NDUFA13, LTBP4, FZD10, SPINK2, ULK3, HDAC2, AK2, MED20, BMP5, KIT, AMDHD2, MACROH2A2, TOP2B, NCBP1, C2CD4D, KANK4, ODAD2, CALM2, GTF2A2, BLZF1, JUN, FOXS1, EPAS1, YES1, APCDD1L, BCL2L11, PCNA, TMEM259, NETO2, CHCHD10, ASH1L, FERMT3, PRF1, CXCL10, GASK1B, PSMA5, RGS16, GRK5, PSMB2, IDE, PPP1R16B, VSIG1, TFAP2D, RPS24, HMMR, HAS3, NR0B2, ST8SIA4, GPER1, BRCA1, SMPX, RPP25L, CXCL14, CHRM1, BHLHE40, CHEK1, SHTN1, NCOR2, CDC42SE2, CREBL2, MAP4K1, KYNU, BIK, GPSM3, CLPX, BARHL1, COL18A1, ZSWIM9, ACTA2, LY6H, CDK1, CIT, CDC7, PIK3R1, GPNMB, SS18, ADCK2, SLC14A1, GDF15, HSPA9, CHD4, TNNT1, PRDM4, TSC22D2, PSMD5, THBS1, ABCB9, AFTPH, AMMECR1, FGF18, GREM1, CDKN1C, DLC1, MT1X, VEGFA, LY96, CALM1, TM2D1, OPHN1, BIN1, CCNB2, CAPRIN1, EEF2, TBX15, AMZ2, CNNM2, TAF10, DAXX, DOCK4, ELAVL4, DCXR, APEH, FDXR, CASP7, LYN, GTF2F2, NME5, CITED2, NFIX, COX5A, ZEB1, RYR1, RCN2, GPR143, HMGCS1, CTBP1, NAMPT, NFS1, MAP3K8, FANCI, DNMBP, MCM7, E2F2, MSMB, TAFA2, TCEA1, NREP, RSRC2, XKR6, CRTC3, HTRA1, FGFR2, TPBG, AHCY, PRC1, PLAG1, SPCS1, FLT4, NR4A1, SAPCD1, PLK4, CACNG7, MPRIP, EPOP, HNRNPF, BTC, MVB12B, IL13, FABP7, WSB1, SERPINE1, EYA1, CCNL1, CHEK2, RAD54L, RPS6KA5, MEOX1, ASF1A, FGFR4, ANKRD13D, MAD2L1, PRKAR2B, CAPRIN2, SOX9, TIMP3, KCNK3, EZH2, PDGFRB, C11orf68, CENPI, PKP1, CHI3L1, DOCK2, CAMK4, NDUFA2, MFGE8, C1orf226, ADAT1, MAP2K3, PSAT1

Column: 41467_2024_45902_MOESM10_ESM.xlsx-Tab3_GSEA_GMT_Gene_Set-Unnamed_37
Genes (280): SEC61A1, CKAP4, STMN4, JUNB, ITGAM, ALK, UQCRC2, PPP1R11, GPR19, CASP8AP2, PMEPA1, MIOX, MYO5C, EMP3, MATN2, DNAJC4, C1QBP, EFTUD2, MERTK, LDB1, ALYREF, ZNF701, LHFPL6, SMC2, MRPL11, GJB3, EDN1, MUSK, RAB9A, PARK7, ATOH8, NIPSNAP1, MAP3K8, MDM2, AKAP12, FTL, FKBP14, DHRS9, AURKB, NCOA5, GREB1, FMR1NB, CDH7, PYCR1, EXO1, TPX2, PALMD, HPD, GDF15, SP1, FBN2, WNT7A, PSMA6, SP5, OGDHL, ALB, RFC5, RND2, PDGFRL, SGMS1, RRM2B, HYAL3, CENPA, CALR, TUBGCP2, RPS6KA1, NREP, CETN3, CCNB1IP1, CSNK1E, HSPD1, RPS3, NAP1L4, UPF1, CC2D2A, SRSF7, MET, RBL2, CLK1, CBX8, RIPK1, SLC13A3, HDAC5, BMAL2, STAT1, HNMT, SQLE, AK6, FRMD8, CASQ1, FBXO38, NPL, DNAJC19, HOXA10, DHCR24, CHST11, MCM4, EIF4A3, GJA1, FGFR2, PRDX4, PPP2R2B, LMNB1, PTK2B, GPRASP3, DKK1, ILDR2, ID2, TMEM267, TOX3, ANKRD44, JUN, RASL10A, PHF1, GPR87, CTF1, PSMB5, CLEC2B, USP1, CCNT2, AKR1A1, ABCG1, DHDDS, COL1A1, KCND3, KIF2C, RORA, TRIM47, ATP6V1G3, CDV3, DUSP9, BGN, RPS20, WASHC5, GK, ABCB1, OTX2, MCM5, OLIG2, GNG5, DOK1, AHCY, EPS8L2, ANXA2, ARHGEF6, PITX2, DHX15, PAPPA, PLPP1, MT-ND5, NSFL1C, GARIN5A, ALDH3A1, F9, TRIM33, CA11, CENPM, CHD7, NDUFA3, VIPR2, NRIP1, LOX, PLCB1, C3orf62, RPTOR, AMPD1, NIF3L1, ALOX15, DYRK2, SEC31A, FGD6, CRYAB, CPEB3, APAF1, PLAGL1, TGIF1, TPSD1, PSKH1, VEGFD, TNFRSF18, SLC30A1, LIF, CSNK2A1, NINJ1, CRY1, MYL2, GYG1, ATP10B, USH2A, HPRT1, NFX1, HINT3, TNNT2, DAP, C5orf22, EMP1, BICRA, CHI3L2, TMPO, ELAVL3, APOE, KLHDC7A, DCT, SV2B, FOXC2, CDH12, DNAJB9, HFE, CACNG8, JADE2, PARP6, EXPH5, PPP1CC, BLVRA, CPSF1, LTAP1, APH1A, ETS2, GNG11, PSMD4, SLC1A7, RRM1, HDAC3, SLC43A3, CREBZF, FLOT1, CCR1, P2RX7, PYCARD, TBX3, CFD, GRK5, C8B, ZBTB20, BCL2, PHYHD1, LUZP4, EYA2, PSPH, CDC20, PSMD7, PLA2G5, CCHCR1, HMMR, CYREN, NDUFB3, EDN2, CNNM2, OAS1, ATF6B, USP20, TSPAN14, BNIP3L, LTK, SQSTM1, BUB1B, STEAP1, BRCA2, CASKIN1, NUDCD2, COBLL1, LARP6, FAS, PIK3R2, KBTBD2, CKMT2, P2RX5, VWA5A, ZNF100, CDKN1A, CSRNP2, RNF220, MYMK, CD34, RSF1, WWC1, CCDC85B, B3GAT1, STC2, EIF4E1B

Column: 41467_2024_45902_MOESM10_ESM.xlsx-Tab3_GSEA_GMT_Gene_Set-Unnamed_38
Genes (283): GAD2, SLC25A26, ATP11C, S100A2, ZIC4, NFYC, COL1A2, DCT, DNAJB6, CBX5, TRIM8, PTTG1, CBLB, TOP1, SUGP2, KANSL1, GPER1, COPS4, CFL2, C21orf58, HMGA2, ALDH1A1, TIMM23, NPRL2, RUNX3, MAF, SRGAP2C, PLD1, LYN, ATOX1, FGF5, NKAIN1, NXF1, WDR75, SLC29A3, ATP5F1A, PTK7, GNAZ, ETV6, TTK, ILF2, BICD1, CASP2, FANCI, BANF1, CLIC5, CCNB2, RPS19, LXN, HDAC4, CHEK1, MMP1, FABP4, PTK6, MT2A, AQP1, FOS, AKIRIN2, HNRNPA1, NRP1, TSHZ3, MIGA1, SERTAD1, RUMY4, SMC5, DMRT2, COL11A2, CABS1, APBB2, E2F2, TMEM260, COXFA4, FNDC7, CAV2, POSTN, PAM, MRPL15, TGFBR1, PI3, NFKBIE, SGCG, SNX7, HERPUD1, DPYSL2, AWAT1, DLX2, BCL10, ATF5, TBC1D2, IGFBP3, CLK2, IMP4, RETREG1, CFL1, CCND1, PSMA7, HR, MYC, CAMK2B, SUPT5H, LGALS3BP, ANKRD46, ATP7A, GYG2, CCPG1, DUSP4, HSD3B7, SRXN1, RIMS1, CDKN2A, ANKRD30BL, AGTRAP, TNIK, EPHA4, SERPINH1, LIMD2, PSMD8, EYA1, TOP2A, PSME2, TPM1, HMMR, KLF1, UBASH3B, ARL4C, TP53, IFIT1, AMD1, PPFIA4, DICER1, CHGA, OTUB2, CENPH, FGFR4, EPHX2, LOXL1, PITX3, NKX6-2, SLC11A2, ARTN, PIK3R4, HSPB1, FKBP5, HOXD11, F3, KMT5A, C10orf90, TANK, CDC42BPA, MTUS2, FMO4, NF1, AREG, F10, PITX1, CAMK2D, MNDA, BHLHE40, FASTKD2, SLC38A2, C4orf36, ZBTB43, ATP13A3, GOLGA8A, CPPED1, BMP10, ANKH, CCDC28B, RBPJ, PTGDS, TRIM15, CCDC146, NAB1, KHK, ALDOC, HGSNAT, PSMD5, PPARGC1A, STEAP1, CASKIN2, SLC25A23, KDM5B, SLIT2, PITPNB, SLC22A4, PLAC8, COQ8A, SET, POLR3K, GCK, NUF2, CAMSAP2, LARP4, IRF1, MYBPH, TFPI, NME8, PGAP1, MCM6, TTC5, CCDC6, GMDS, BMF, JAG1, CREBBP, CLDN11, KIAA1217, CKMT1B, CLCN2, CPEB2, EIF2B4, OS9, BIN1, VEGFA, CDC40, ADAM19, COX6A1, E2F1, RAB31, SNX9, GOSR2, PTEN, MFNG, KCNA2, STXBP5, FOXO4, UCHL3, HSPE1, STK11, SEPHS1, UBE2T, CCNG2, C1orf54, FAXDC2, HOXD9, FPR3, DDX60, TAGLN3, CASP3, CNPPD1, ERCC2, BUB1B, NDUFB2, RASL10A, CKAP2, PTHLH, EPHA2, SLC24A1, KCNN3, AIMP2, MCTP1, SOX17, SF3A3, BRCA2, EPPK1, HNRNPU, GPSM1, AKR1A1, MLH1, CTDP1, HDC, NUCB1, SPTB, HK2, HECTD1, MARCKS, POLA2, ATG4C, EIF1, RIPK2, PPP1R12C, RIOX1, ARHGAP28, SCAMP5, SNORC, DAPK1, NET1, CLINT1, IFIH1, PRC1, DPF1, KPNA2, MAPKAPK2

Column: 41467_2024_45902_MOESM10_ESM.xlsx-Tab3_GSEA_GMT_Gene_Set-Unnamed_39
Genes (274): ELAPOR1, SUB1, CCDC77, TBC1D8, KRT17, KLF14, ME1, MTBP, ANGPT1, COL17A1, LGALS3BP, SMARCB1, CLGN, COL18A1, ZEB2, TMEM35A, VPS37B, PARM1, PSMD7, COL2A1, KYAT3, MYC, SOCS3, PSMD9, ADIRF, VCL, TRPC6, CTPS1, RMI1, BPIFA1, VLDLR, CCT2, RPL5, G0S2, FN1, DOLK, COX7C, MYCN, PSMB4, ROR1, FZD8, GADD45A, ANKRD6, SERPINH1, SPP1, GZMB, PRRG1, FBXO8, SIAH2, CDC20, CALCOCO2, PPARD, DTNA, C2CD2, FKBP5, CKMT2, TMEM273, CARD6, OGFOD2, CREBBP, COL1A1, FBP2, FHDC1, HES1, CHRDL1, IKZF1, OTULINL, RHOBTB3, MRS2, NELFCD, MCM6, CA3, SERP1, NDUFA5, NCOA7, DPH6, ATF7IP2, PRMT2IP, EPB41L4B, SDC4, F3, TMEM267, POGZ, STAM2, RSU1, CLK3, SIRT1, KLF4, NR1I2, CYB5A, FAS, PPFIA4, HLTF, PAK1IP1, TMTC1, RPS18, VPS72, IFIT1, SPHK1, APC, CCL26, VPS13B, RASGEF1B, WNT2, MAFF, PRDM12, HELLS, MERTK, ASPM, APCS, MYL11, STX7, ALOX5AP, CDKN3, ASH2L, PCDH7, KAZALD1, BFAR, NEK2, FKBP11, PRR4, AWAT2, CLIC2, ATF5, C1QTNF1, ADAMTSL2, SLC1A3, TJP1, COL8A2, STMN3, PLXDC1, CBX3, SMC4, C1QTNF6, PARP2, NLRP2, SLC47A1, TMEM127, DKK2, UBE2C, HSPA9, NEK1, PDCD2L, PTPN11, TGFB2, DLX4, FRS2, ZC3H4, ASPH, ZNF738, HIF1A, UBE2S, MYOD1, MARK2, HEXIM1, HINT1, ATP8B3, USF2, BTK, FEN1, GPR12, S100A10, MAGED4, GAS2L3, TMEM164, STK25, CATSPER2, CDK4, DTYMK, PCNA, SMIM15, TOR3A, MYH1, SLC6A15, ATP5F1D, NDUFV2, PSMB1, CD68, CCN1, CYP26B1, HMMR, EIF2S2, RFX3, ANKRD13C, COL3A1, TAFA5, NEUROG1, DHX9, NME1, CD14, MLEC, TSPAN3, MDFIC, AKR7A3, DPF3, FLNB, SNCG, ECM2, WDR90, EPM2AIP1, PRPSAP2, SEC63, ADGRG6, BIRC5, HMBS, RPL31, PKP4, PLK1, AP5M1, ODF2, FAAH, KIAA1614, FSTL1, PROK2, HERC3, LDLR, DUSP7, RPA3, HS1BP3, RNF2, RIMS3, EDN2, TRIM9, FTHL17, FANCA, UTY, CAPN2, H2AC14, POLR3G, PPP1R15A, LRRN3, ARID3C, SFPQ, ARF4, BIN1, ANAPC1, AURKB, MRPL45, EMP1, PUS7, ATP13A3, EZR, EIF4E2, BTG3, FARP1, CHST8, LOX, TPM2, SMIM8, LPXN, HTRA2, TCEAL2, IGF2BP3, TNNT2, GPER1, LMO4, KYNU, NRP2, FOXO1, DDX46, B3GAT1, CDK2AP2, BLTP3A, MAPK1, HHAT, OS9, RRM2, HNRNPH1, CD44, HNRNPA2B1, SLC3A2, ATP5IF1, CRYAB, LIF

Column: 41467_2024_45902_MOESM10_ESM.xlsx-Tab3_GSEA_GMT_Gene_Set-Unnamed_40
Genes (271): CD48, MET, TSPOAP1, PAGR1, CHPF2, SMARCA2, INPPL1, CD274, DAP3, C3AR1, PRND, ISLR, DLG3, SNX9, CLU, PTGER4, PDIA3, HMGA1, CTAG2, RFXANK, RRAD, RBM25, YRDC, ALDH3A1, ARHGEF10, ATP2B4, B4GALT2, ANK2, CCDC80, CHAC1, MAPK7, KIF5C, RFC3, LMX1A, ARMC1, PSMD10, CCDC138, RBP1, RPS4X, NCEH1, NDUFA6, PGM3, RPL11, INVS, MYCN, S100P, C1orf105, JCHAIN, COPS7A, TMUB1, CDC42BPA, ENKD1, SLC6A15, AASS, SP140, SYT17, CDC25B, HIF1A, FOXO3, POLR2G, PRKAB1, KYAT1, PYCR3, SIRT2, TNFRSF1A, TLR9, RPL12, PCSK1N, TRIM67, AURKA, OTUD4, SLC40A1, PDE4D, PSMB2, ITGBL1, SLC1A5, A2M, HDAC5, ARL14, BPIFA3, CHRNA3, SLC6A9, CD69, EMC9, ENO3, KIAA1614, ATP2A2, FBXW7, EIF3E, CREB3L1, LPP, RPP25, LMNB1, ELOVL7, OPN3, HIPK1, AMPD1, ILF3, GADD45A, CELF4, SIX6, CDK1, THOP1, SNAPC5, ZNF185, CCDC14, COMMD3, COL3A1, DNAJC12, NDRG1, IARS2, NDUFB7, ANO4, MBD4, EIF3A, TRAF2, INIP, MAGI2, TRAK2, PFKM, AK4, TPD52L1, MYF5, B3GNT6, TPM3, MAFF, MYBPH, MRPL20, KLHL24, CDKN1A, EDN2, B3GAT1, H3C1, HJURP, PCF11, ATF3, FUCA2, MINK1, PHF10, ATG7, NTRK1, STK10, RASA1, FAM107B, C1QTNF6, MYLK, ZNF518A, GPNMB, SNRNP27, TP53, ARHGAP1, GPRC5C, AKT3, FBN1, SNRPD1, CACHD1, SAT1, ROR2, SEC31A, TRAF4, ZNF90, TNFAIP3, HS6ST2, ETV1, HS2ST1, WNT4, EGR1, ALDOA, DOP1A, SLC20A1, CPM, CD9, DTL, VEGFA, ATF4, CCP110, JARID2, MEF2D, FABP4, GTF3A, SLF1, ITPKB, PPARGC1A, FRMD4B, ZSCAN5A, CCT3, SERPINB2, WDHD1, POSTN, COX6C, EGLN2, HNRNPC, PITX2, PLK1, RAB3A, MME, MACIR, PSEN2, ASPH, OSGIN1, ETS1, C6orf62, PLAU, GPER1, SEL1L3, DLD, NUDCD3, TMEM182, POLH, DUS1L, CORO2A, ALKBH6, HTN3, ABCB11, SPAG5, NEXN, FIGNL1, MAP3K5, H2AC18, ANAPC10, NOAZFP, COL10A1, CCDC163, RETSAT, BUB1B, TCF12, CCT6A, SENP6, ERBIN, NR4A1, ZNF217, EPHB4, PNMA5, PSMD8, LRRC17, RPL28, DNAJC3, SLC30A1, EBP, C19orf38, CERT1, PRMT3, KIF20B, ADH5, CDC25A, BUB1, SMARCA4, FRS3, SLC2A4, DPY30, USP21, CSNK2A1, PLIN2, CXCL6, ZNF385A, HSPA5, H2AC25, ABCA13, MCHR1, GNL3L, HS6ST3, RAB35, FSCN1, PYCARD, CDK20, CCNY, NFYB, SLC3A1, F2R, DENND2B, VARS1

Column: 41467_2024_45902_MOESM10_ESM.xlsx-Tab3_GSEA_GMT_Gene_Set-Unnamed_41
Genes (273): EDIL3, CDK5R1, ANXA8L1, SNRPD3, JTB, MCM3, PHLPP1, BANF2, SLC30A2, CDC42SE2, CDC42EP3, FABP1, HSPA13, PRKCD, CABP7, CCS, ZNF395, NCOA3, NCOA1, HSPB1, ERCC2, ATP2B1, ARRB1, GZMM, LPCAT3, ANKRD46, ITGB4, SMPX, BBC3, GPR137B, CYP2D6, CDK11A, FOXQ1, FAM13A, PITX1, RETREG1, ICAM3, PDPK1, SATB1, STK39, STAT1, DDIT4, ID4, FTCD, ZFPL1, NEK2, SETDB1, VNN1, ATP5F1B, SAMD10, STX3, GCHFR, URB2, SLC19A2, ENDOD1, ST8SIA5, ARHGDIB, TLCD4, CDC42, IFFO1, H3C14, PSMD9, NSD2, WNT3A, SLC25A1, ULBP2, AIM2, DUSP16, PSMB3, ATP5PF, HOMER2, C5, MEGF10, ADRA2A, FIP1L1, PHB1, BPIFB3, CCDC18, CELSR3, PAXX, KANK1, TALDO1, BAK1, PFKL, RASSF4, KDM4B, DGKZ, IFRD1, GABARAPL1, CAP2, CCN1, SMAD2, C10orf90, SKP2, CLEC4E, PCDHB12, CDK2, IGHMBP2, MYOD1, MYOZ1, RAPGEF1, TPM4, TOX3, GLIPR2, MMP1, CDK9, EPHB3, CDC16, ANK1, PDLIM2, UBE2D2, H1-10, CUEDC1, EEF1B2, LIFR, GCLC, GBE1, MTIF2, ATXN1, H1-2, CCNYL1, ISCA1, EFEMP2, BCOR, MCM7, PLCXD1, RHEX, LUM, DIPK1A, CNR1, ATP5PD, TPX2, SLC6A5, RAB32, COPS7A, EIF3A, NKAPL, CLCN4, OPA3, SEPTIN6, GABRA1, PRPF40A, CCDC169, HPGD, EIF3B, APAF1, GNGT1, NCAPG, RADX, NOTCH3, SPI1, SPRED2, CCDC3, COL4A1, PSMD11, SQSTM1, TCAF1, PPP1R15A, RYK, ADM5, SSRP1, EYA1, XPC, CKAP2, BUB3, PDGFRA, PDS5A, SIRT4, HOXA3, SLC4A5, NHP2, LAMC2, ARAF, DES, NR0B2, LAPTM5, RRM1, EZH2, PHOX2B, PLK3, ADGRA2, RHOB, MAX, FGFBP1, ERBB3, PDE4B, RNF138, ECHDC3, LHB, CPNE3, TTC31, PAX6, PDIA4, THY1, ECEL1, TFDP3, ETFRF1, TMEM218, WDHD1, SMARCA2, ACTL6A, GAB1, CLEC4A, MMP2, C3orf18, BAG2, ACTR3, HROB, CASS4, HNRNPD, FOXD2, FLII, PRKAA2, PITHD1, PDLIM5, NCAPD2, CXCL3, ANAPC11, EGLN3, CCT4, MST1R, SLC35D2, GNL2, P4HTM, PADI2, CPNE1, CTBP1, ERO1A, CTBP2, DYNC1H1, GBP1, CCDC8, SP3, SLC26A2, RNF148, CMPK1, COL10A1, GYS1, PRKDC, HLA-E, CREM, MYL4, ALDH1A3, IL6, ALG1, MARCKS, TNFAIP1, PSMC1, TOP2A, KLF15, SNX3, H2AC17, CPSF3, RRBP1, PLXNA3, ARNT, NR3C1, GPR37, ZNF644, ATAD3B, TMOD1, DDX1, H2AX, ARSG, C14orf132, G6PD, IGFBP2, GLMN, LONP1, NDUFA7, SLC7A5, PAICS, NETO2

Column: 41467_2024_45902_MOESM10_ESM.xlsx-Tab3_GSEA_GMT_Gene_Set-Unnamed_42
Genes (273): ECHDC3, CALCOCO1, ATP8B1, DST, CPOX, PTPA, PCK2, MCM2, SATB2, ERBB2, KIF1A, COL10A1, THOC3, GNG12, LDHC, KHK, SMARCA2, PAQR4, CCDC51, NKX6-2, ANKS1B, DCTN1, PHGDH, PXK, IRF7, NDUFA8, ACTN1, COL6A2, SGK1, MCM4, CCT8, DHCR7, BKGD, GLO1, PDIA6, ANKRD9, C1orf54, MDH2, NPR3, BAIAP2, SLC4A1, KEL, TNF, CENPA, CACNA1G, ACTL6A, EEF1AKMT2, EGFR, GPR137B, MSRB3, TPM1, ZBTB43, GIP, TSPAN7, BNIP3L, OTX1, ID3, ATP5MC1, PAXIP1, CDC26, ZCCHC10, ADAM10, SV2A, FZD7, SBNO2, HEY2, MTOR, SLC1A4, CAPG, JUN, SUPT16H, RAP1GAP2, RNASE1, TPX2, IQGAP2, SESTD1, STK17B, ZC2HC1C, LYRM7, BIRC2, ANAPC13, FABP7, GASK1B, TBC1D32, CXCL8, CDKN1A, LGMN, ITGB3, CHKB, RPN2, SNRPG, NELL1, NAA11, SRSF5, DOCK9, SURF2, STC2, GADD45A, SLC3A2, MTHFD1L, HOPX, KDELR2, ELL2, COL14A1, KLHL20, EPB41, CX3CR1, CRLF1, OSTM1, PSMD12, ARHGAP24, UBE2N, DDX17, NFIL3, GHRHR, GFRA2, LMBR1, RHEB, GREM1, SAMD4A, MICAL2, CLINT1, NOL3, PSMB7, MASTL, DDX1, GAS1, TINAGL1, CPSF2, SLC2A3, GID8, GPM6B, NDUFB3, C9orf40, RECQL, CCND2, SLC25A36, ADGRL2, SLCO4A1, TMEM108, PPP1R15A, ECM2, CCN1, TAF15, CCND1, MC3R, AMMECR1, TOP2A, ATP6V0D2, STIM1, NAA15, TK1, SEMA3B, ARNT2, TNFRSF8, PPP2R5A, DACT1, SLITRK5, SERINC2, EID1, AP1S2, ASAP3, CEACAM19, SPP1, MARCKSL1, COX17, EPAS1, PDE4D, WASF1, CD24, MYOD1, FGF1, DNAJC1, EIF3C, LSP1, EPHX1, PGAP1, HOXD9, NFE2, PRRG3, CTSF, MYG1, MUSK, SIRT5, SOD2, ANXA1, HSPD1, BRD2, PIK3CG, GANAB, SEC14L2, IRX3, WNT11, RALB, MYL11, FXYD1, FZD10, XPC, FGF5, CPSF4, NYNRIN, HSD17B6, PAN3, CDC25B, TNFRSF1B, FOCAD, HPS4, FMO2, IBSP, POR, SLCO3A1, SLC6A8, CD59, SLC24A3, CSRP2, FLVCR2, ACTG2, BPIFB6, HNRNPF, RPS4Y1, LRRC36, MN1, ZSWIM6, MYC, EDF1, CDCA8, UBA1, CCL25, SCNN1A, VEGFC, GDF15, DNAJB1, CTBP2, CACNB3, ALG11, BDNF, DCTN5, MAP4K1, PFKP, MYBL2, HINT2, GDNF, PSMD10, PHF11, BARHL1, CDCA5, ARID3B, MMP10, FGFR2, CUL1, RFC3, H4C14, KNL1, ENO3, TBC1D9, KDM3A, C3orf52, BCL2, BUD31, COPS3, CADM1, DTNA, CRIM1, PDIA2, SLC24A1, PDGFRB, IVD, GLRX, EXOSC5, TEK, NCOA7, CD44, VEGFA

Column: 41467_2024_45902_MOESM10_ESM.xlsx-Tab3_GSEA_GMT_Gene_Set-Unnamed_43
Genes (269): MN1, DIPK1A, ERGIC1, PBX2, ATP6V0B, ANAPC15, SLC44A1, STRAP, CYP27A1, LIPH, PDGFRL, HOPX, PALM3, POLR2A, UBE2K, AXL, BFSP1, COL18A1, STAG1, ARHGEF39, JUNB, PSG5, WNT5B, KCNS1, NTN4, TIE1, CDK4, LRPPRC, LIFR, PNP, NDUFA9, UAP1, CTR9, SNU13, DTL, SIK3, HAS2, PSMB4, DXO, MYC, CPZ, MYOM1, IGFBP3, ID3, ADAMTS5, JMJD6, NOL6, DLX2, TRIB3, PRKAA1, LTBP3, MTSS2, SKI, ADAMTS6, EXO5, MDM2, CERS1, HK2, INO80D, ACTA2, JAKMIP2, MT1A, CASD1, MAP3K2, COMMD4, CAMK2D, TPM3, BYSL, ACTN4, COL6A2, CTCF, ZNF207, MPV17, CCT6B, PLA2G12B, IL6R, CTH, CCK, MYOG, SMARCC1, COL27A1, CXCR4, RAB4B, ADCY2, APLP2, FGF2, ABCA1, TNNI1, BAZ2B, GATM, DNAH14, PANK2, CDC20, TMT1A, ZC3H11A, ZNF185, ZBTB7A, FGA, IL2RG, STXBP6, GYPB, RPA2, HEY1, VPS37B, PDE3B, DHX9, GABBR2, DDX20, TMEFF1, WARS1, KIF23, CHP2, CRYZL1, FDPS, PKIB, LETM1, PSMD11, PSAP, KLF10, MAP2K1, WNK3, MMP15, NRP1, SURF2, FKBP11, CFAP70, CDAN1, APOC1, ANKRD23, KARS1, SLC7A5, RANBP10, PLAUR, SFXN1, FHL2, RPS5, EDAR, REDIC1, CDC123, SOX4, ANLN, KIF4A, F3, CAD, SUPT4H1, EIF3D, HES6, EYA3, ZNFX1, ARL1, TOP2A, TPSAB1, RAB13, ZNF483, NUSAP1, DNAJB9, CHST6, CASP4, NDUFS1, ANKRD13D, CALCOCO2, IDH3B, NNMT, PLK1, OGDH, GAPDH, MEOX1, EHD1, MAPK13, LRRC40, CDC37L1, CD48, HMGCR, MSMO1, PSMC2, MARF1, HNF1B, VCL, QPCT, JPT1, MYCN, KLF2, RICTOR, KDM6B, GAS6, MYO6, IGFBP4, KCNH6, BEND2, SDHB, STAC3, EIF2AK2, HNRNPH1, SLC30A1, INSM1, H4C16, CACNG4, BMERB1, BPIFC, BOP1, GASK1B, B3GNT5, MSN, PPM1D, CARM1, FBXL22, MGAT1, WWC1, PRKAR2B, PSMD13, PIGN, ALKAL1, PTPN1, PODXL, FBH1, GTPBP4, BIRC7, MCM6, PELI1, CAMK1, POLD3, TRAF3IP3, AK1, PMP22, TNFRSF10B, TRIL, MFNG, NOG, H3C10, TNC, TUBB4A, DLC1, CASTOR1, SEMA4B, PLK4, PLXNC1, GRB10, TSPAN7, CIZ1, CAP2, PAG1, SLC38A6, RBM12B, CUL2, TENM3, NHLH1, H4C8, SEPTIN10, MACROH2A2, TMEM201, ALG14, ALAS2, MFHAS1, WDCP, HSPA13, SESN2, ICAM3, CAPN10, GRAMD4, ID2, TFRC, CH25H, PON2, CRKL, GLRB, POSTN, SHMT1, RGS17, CDC42EP4

Column: 41467_2024_45902_MOESM10_ESM.xlsx-Tab3_GSEA_GMT_Gene_Set-Unnamed_44
Genes (271): MYBPH, PSMC1, CELF2, SMAD4, NFKB1, BUB1, DIABLO, PRPF18, CD55, CDKN1C, LMTK1, NEK7, CDKN1A, XBP1, ARNT2, BIRC5, SPAG1, TFPI2, TNFRSF12A, TBX21, AFDN, NUDT13, KLF6, PSME1, NFIL3, IDO1, FBXO11, PPOX, CUX1, HECW2, AGR2, CACNG4, MAP3K14, EED, G2E3, MET, INPP4B, MOXD1, TFAP2B, ITGBL1, EVA1B, VEGFB, RECQL, PHF19, C2orf69, TACC3, DMD, MCF2L2, UAP1L1, RBM4B, ANP32A, KLF10, GALR3, AKR1C3, FGF1, SMARCC2, MCAT, ZFHX3, CASQ2, ELOA, RGL3, PAX2, CSMD3, TUT4, MYH2, PTPA, CHUK, ENKD1, OGDH, CKS1B, PTTG1, FOXP1, NLGN4X, SPG7, EIF4EBP1, GCHFR, TRIAP1, CDON, ATP1A2, HES6, MYOD1, CD70, RUNX1, FBXO5, TFAM, IL1R1, TP73, SLC7A11, GAB1, LRRN3, GRB2, CLDN12, CTSB, RNF6, MCM2, NRXN1, NDUFC2, TGFB3, OSBPL10, NELFCD, MTAP, CSF1R, DCAF7, HEXB, SNTB1, PTK7, ABI1, SIPA1, PTGER3, SCHIP1, DCX, DDX21, PKIA, TOX3, NRAP, DDB2, CENPE, PKM, FAM222A, ARL4C, IL23A, SSR1, RPL18, KRTAP21-1, ARID4B, CDC6, TSGA10, PRRX1, TSC22D3, C5orf46, AMMECR1, COQ9, SLC1A4, OTUB2, RAD51AP1, PPFIA4, CDK2, GASK1B, SSX3, CSGALNACT1, NOVA1, CACHD1, POLR2B, CDKN1B, FBN1, CSRNP1, NDFIP1, CDH24, DLAT, ENO3, USP24, PRMT7, PRPF40B, GREM1, NDUFA10, EGR3, PTHLH, VIM, BEX1, JAM2, HPSE, RPL22L1, ADAM12, ACKR3, MT1F, KIF23, BRDT, SEC24D, CAPN15, SERPINE2, UBE2N, BCAN, MARCHF3, INKA2, CORO1A, CAPZA1, HMGB1, NPNT, DPY30, RB1, PGLS, DLX1, ATF3, BCL2, SDC1, C2CD2L, APOD, FUT8, NELFE, ATP6V0E1, HSPA4, ATP2B1, ANAPC4, PSMD12, CYB5A, HSP90B1, OSGIN1, BMP5, SLC2A10, SLPI, N4BP3, SLAMF7, FBLN5, CD200, PSMB6, TMBIM4, PHF5A, B3GNT9, CLTA, TMEM141, PDK4, TRIM10, DUSP2, POLQ, MAOA, PON2, EIF3A, DHX9, HNRNPH2, EIF3F, PLS3, NFKBIA, UQCR10, FHOD3, ALK, PLXDC2, EXOSC8, DNAJB6, INHBA, CEBPB, ID2, INO80B, TRIO, ATOSA, B4GALT4, CNKSR3, SLFN5, FGF11, BIRC3, USP13, HDAC11, DNAJB2, CAMK1D, INSL3, CPSF1, CCDC78, IGF2BP2, SNRPD1, SUCLG1, TRIM27, PSMB5, NCOA1, ATP5MC3, HSPB1, NRP2, DRC9, SEMA3B, CRYBG2, BST2, MAFF, CCL20, GCH1, HDAC1, RFX1, FGA, KCNMB1, CRMP1, BHLHE23, CREBL2, VCAN, XAF1

Column: 41467_2024_45902_MOESM10_ESM.xlsx-Tab3_GSEA_GMT_Gene_Set-Unnamed_45
Genes (272): CEBPG, ABLIM1, CXXC5, CYP26A1, MTMR11, FYN, RAD51C, SUV39H1, HAPLN1, KRT71, TRIML2, CBLN1, DDX3X, KLF11, CD6, CCNB2, ARHGEF11, AKT1, BAK1, PSMB8, GFER, CLK1, HCK, POLA1, PLAG1, RAD51AP1, SV2B, BCL6, SMIM14, PBX1, CHRNB1, TOX3, STRADA, TFAP2B, PGAM2, CCNF, IVNS1ABP, BASP1, ACTC1, PSME2, AXL, RANGAP1, GTSE1, INPP5B, FBXW7, BFAR, TAF4, VAMP3, LITAF, PHAF1, LMAN1, LIF, NDUFB8, CHCHD10, COTL1, ATP5MC3, PRC1, GDF15, NID2, DDR2, DNAJB9, THRA, LILRB3, KRT14, FOXN3, ESM1, CAPN2, TMEM88, SLA, DDX1, CENPI, CXCL6, LSP1, AIRIM, SDHD, TFIP11, MAPK8IP1, CUL4B, FANCI, GLMN, CEP164, NTRK2, TMEM231, APOE, TP53TG5, MN1, PSMD13, SLC25A36, WDR82, PMAIP1, MAP3K20, TSPO2, H2AC8, FBN2, NME1, HDAC8, TOP1, SNAPC2, ANAPC5, TENT5C, CAPN5, LIMA1, PGK1, SELENOH, IFITM1, KNL1, NDUFAB1, RBPMS, SLC19A1, SLC38A2, THUMPD3, MYH3, NUF2, ANP32E, GAGE6, ALK, TNFRSF12A, NDUFB1, EPN3, SH2D1A, CADPS2, KCND1, PRKG1, RPN1, EIF2AK2, VWA5A, CYP27B1, DMRT2, GPR180, PSMB6, SEMA3E, RAB11FIP3, APOBEC3B, NEK2, DTX3L, CDKN1A, CAMSAP2, EIF3G, PNP, LUC7L3, HNRNPK, KLHL21, IFNGR2, FRMD3, BMAL2, VAV3, BORCS8, MYO9B, COL14A1, FXYD1, TRIM37, EMILIN1, ADAM22, ULBP1, PURA, JMJD6, CYB5A, ROR1, MYO10, MYOG, UFM1, GATD3, PLEKHH1, BCL7A, MCCC1, IGFBP3, DACH1, CDK5, RIGI, ZXDC, ALG2, PDGFRL, LAT, ADCY9, HLA-DOB, WLS, GPR27, C5AR1, RUBCNL, FOS, NEGR1, BCCIP, POLR2C, NTRK1, GMIP, ERRFI1, AHNAK2, RPN2, SLC1A5, GRB7, TPX2, NCKAP5, NFKB1, MYBBP1A, ATP6V1C1, FCMR, TYRO3, RPL26L1, RSL1D1, MAP1B, GADD45B, CYP2B6, IRF4, IRF7, BIRC3, CYP27A1, CSNK1A1, HRK, CALD1, ACTB, PBK, HGF, UBA2, FTO, CCNE2, FBXW10B, SMARCD1, GDPD5, BSND, KPNA2, CDC42BPG, CRK, CALU, TCEAL2, FGF20, DCTN1, CLIP3, TPD52L1, ENO2, TXNIP, LSM2, CD3D, TFF3, TEFM, CAVIN2, TFDP1, NT5DC1, CDC45, TSPYL1, CHD4, CDK3, DUSP1, ERMAP, PARP1, NIPSNAP3A, PPP2R5A, AMY2A, NCOA4, CKMT2, GPR87, EDN1, PTTG1, ST6GALNAC3, EMP1, EDEM1, UPF2, TYRP1, EIF4EBP1, TRPM2, FHOD3, TAF12, MET, CCDC177, SMC1A, CREBBP, CCDC85C, ATP7A, EIF4H, ZNF219, LPAR5, HIF3A, CHUK

Column: 41467_2024_45902_MOESM10_ESM.xlsx-Tab3_GSEA_GMT_Gene_Set-Unnamed_46
Genes (273): PSMB5, DARS1, CHRNA9, DTL, PSMB7, TRAF6, KIF20B, PDGFRA, SMO, HMGN2, ZNF680, SLC6A8, CENPQ, ZC3H12A, AGT, DIXDC1, FGFR3, GTSF1, RRM2, IER3, FAT2, SGMS1, DDX21, FBXO21, DNMT3A, MCCC2, PBK, MYBPC2, CHRNB1, CAMSAP1, ENDOG, CENPE, RIN2, CALCA, POLR2D, GNG10, STEAP1, TSPAN14, RASL11A, ST6GALNAC5, AREG, AP3M1, HNRNPL, EML4, NUSAP1, CARD11, HOXD11, GOLIM4, EPB41L1, SELENOP, ZFHX4, FBXL8, RPS27A, AKTIP, CALM1, CDAN1, SUPT4H1, CDKN2A, NEBL, MMACHC, RARRES2, UROS, CARD10, RPS6, TSHZ3, RBPJ, SPRY1, CSNK1D, LAMC2, TAF9, DDX39A, NUP133, HES6, AURKB, CDADC1, CDKN1C, MYCL, ITGB5, RPSA, CXCL12, EIF4EBP1, EMP3, CEP131, PSMA6, IDH3A, SHANK1, CHPF, PDLIM3, YWHAQ, ARHGAP26, CLK4, PLOD2, CASP10, BIN1, IFT74, CAV1, EDC4, HSPG2, SLC25A22, VPS72, QRSL1, MAP6, HOXC12, FILIP1L, RHOF, PIK3R3, DOCK10, ALOX5, RHOB, TNNI3K, TMOD4, BRCC3, FSD1, JUNB, GTF3C4, CCNB2, DDX41, TUSC3, SERPINE1, RIPOR2, EED, IQGAP1, SLCO3A1, GPAA1, ATP5MF, BMP10, COX6A2, KDM3B, GFPT2, CYRIA, MCM5, ZBED4, CCND2, PRPF6, MATCAP2, GALNT2, MAGT1, APBB2, PMEPA1, IL4R, FGF22, TSC22D1, FKBP1A, SEL1L, CA2, LPAR4, CFAP298, EIF3I, PPP1R14B, LCK, CBX3, TMEM74B, RAN, SURF1, FGF6, FAM25A, MGAT4C, IGFBP4, EBF1, NUP62, ENO2, CYTL1, EGR4, IGF1R, BCAR3, TP53INP2, CSTF2, SMARCA4, ITGA2, ARPC1A, FZD10, SPRR2D, COX7A2L, RFC5, PIPOX, HLA-DQA1, CD28, DENND2D, CCDC74A, SH3GL1, SRSF8, CHST1, OGT, ZFP36L2, UTP20, DDB2, DBI, NDUFA6, ITGA4, PTCRA, PRR11, PENK, RSRP1, GPER1, CALCOCO2, SMARCE1, BLCAP, INPP4A, KLHL24, ATP6V0C, CFAP90, RGR, STAT1, NDUFB1, CDC42EP3, ATF4, PGAM4, ARHGAP35, EPS8, SIAH1, NR1I2, ERICH5, CAPG, CLIC4, HSF1, NEK2, INPPL1, TNFRSF17, TIMP3, PAIP2B, SLC6A9, ANKLE2, ITGB2, NFYA, NFKB2, SLC22A3, NRG1, FCHSD2, KATNB1, HBEGF, DAZL, HSPA12A, FST, FSCN1, CUL9, NIPSNAP3B, SOX9, C1orf21, ARHGAP19, CHM, PRDX4, CRKL, NELFCD, CENPV, IL10RB, SH2D2A, SAMTOR, ALYREF, RIMKLA, SPDL1, NADSYN1, MYC, GSTT2, MACROH2A2, CEP350, SCD, SMARCA2, BUB3, ACADM, SYT12, HS3ST3B1, PTX3, PDZRN3, EZH1, SERTAD1, DDX18, CD74, ROR2, PSME1, STAG3, ADRB3, SATB2, ID2

Column: 41467_2024_45902_MOESM10_ESM.xlsx-Tab3_GSEA_GMT_Gene_Set-Unnamed_47
Genes (271): BAIAP2, IL1RAP, TMT1B, PRKACB, FNBP4, ANAPC1, FOSB, CSK, MAPKAPK3, APOL3, MMP14, HDAC11, TAX1BP3, SKIC3, NCAPD2, P2RY6, ADAP2, SUMF2, STAG1, DDAH2, TFPI, CCNG1, FLNB, DDX46, S100A2, PLN, KRT18, GPC1, MARCKS, MKRN1, ERMAP, UBR7, OLIG2, SF3A2, H2AZ1, H2AC25, SIL1, UBTD1, LYPD1, CALCB, HES6, TMTC1, KAT8, NIPAL3, TFRC, CNNM1, PI4KA, GNA12, TRAF4, MNX1, RMP64, FRMD4B, SGK1, RYK, ST13, CNN1, SERPINH1, CD320, RHOC, GLRX, AAMDC, STAG2, BCAT1, CIRSR, UBE2C, ENPP2, CDA, ERLIN2, PTP4A1, MTOR, ADRB2, LMNB1, BACC1, PPP1CA, ITPKB, BTG1, HNRNPA3, LAMA1, AKAP12, MTCH1, RBM6, TPGS2, LTBP2, NUDT19, OGFOD1, VCAM1, CYB561, CXCL8, HMGB2, DDR1, GNAS, BMP15, PRND, CDV3, SETBP1, KDM5B, RPL41, PRC1, RPS2, HTRA3, EYA2, ANKRD17, PCNA, PTGR3, NDUFB2, CCND1, TPT1, DTX3L, PKP1, ATR, ARPP19, TAF13, CARD16, NFYB, DDX27, CPB2, GPX3, B3GALT1, ZBTB18, SCML1, RPS25, ECSIT, PAF1, CYP2C8, KIF5C, FBXW7, JUN, DHCR24, SMARCA1, HSPB8, COG6, CLTRN, MARCHF3, C5AR1, ADH7, FLRT2, CCN5, DAXX, CEP89, PSMB8, FAM43A, INPP4B, PCDHGA9, GOLGB1, NFKBIL1, INS, PTN, ARNT2, GLDC, LFNG, DBN1, EIF2AK3, SERTAD1, RHEB, IFI44L, PLP1, CTSL, APAF1, EXPH5, ZZZ3, LARP1, CLEC2B, NFKBIA, FOSL1, HMGN3, BNIP3, PRIM2, EPHB3, EGLN3, COX6C, HSPE1, GKN1, BMP2, MAD2L1, AIFM2, C10orf120, GPER1, PPP1R2, GRB2, CDS1, DNM1, CXCL6, KRT4, APCDD1, CAV2, LRRC17, CALM2, HOXD11, VEGFD, CLTB, ATF3, MMP3, TBC1D9, HORMAD1, DENND11, SNAP25, CERK, ACAT1, PSME2, CAAP1, POU4F1, KRT19, LSM3, ULK1, LIPG, MISP, SMARCD2, SLC7A11, GATB, LONP1, CENPF, BMERB1, CDKN3, ZFHX3, DES, RAD18, PSMA7, JAG2, COP1, XK, PTS, MSI2, HPGD, KLHL28, CAMSAP2, EIF4A3, AGFG1, PKP4, TUBA4A, CCBE1, SUV39H2, TAC4, CHST15, KIF11, GPR137C, OVOL2, RPLP2, MGAM, BCAN, RTL10, CEP152, PDGFRB, DEPDC7, HHEX, TM4SF1, TMED5, GALNT6, MAF, PSCA, GFOD1, HK1, ETS1, DUSP4, CD55, PDGFB, KCTD17, ASB2, SPEG, IGF2, GTF2IRD2, ZNF587, CDH8, TLK1, POLR2E, CSNK1E, COX6B1, CELF1, HNRNPU, EPS8L1, PRMT3, SAMD4A
